Gene lists read by software from the paper's tables and supplementary files (Rummagene). Names were converted to human gene symbols, whatever the organism studied; row order is not kept.

Genes (9): COX18, FCAMR, SOD1, IL10, TMED1, CAT, IL6, ATOX1, NCF4
Column: vetsci-12-00122.nxml-Table_1-Investigated_Marker

Paper: PMC11861797
